Source: Rummagene, which extracts columns of genes from supplementary tables. Genes are given as human symbols even where the study used another organism, and not in the table's order.

Genes (302): AACS, AARS1, ABCC1, ABCC3, ACACB, ACTR2, ADPGK, AFF3, AGO3, ALDH1L1, ANAPC7, ANKRD27, ANKRD42, ANXA2, ARHGEF10L, ARID1B, ASL, ATF6, ATG7, ATL2, ATP2A2, ATRNL1, AURKB, AXIN1, BARD1, BBS9, BCLAF1, BFAR, BLNK, BMP1, BRCA1, C2CD2, C6orf132, CACNG7, CAMSAP1, CAP1, CAPG, CARM1, CARMIL1, CELF1, CERS6, CLEC17A, CLK2, CLN3, CLTCL1, CNN2, CNPY3, CNTROB, COL1A1, COPG1, CPEB3, CPT1A, CREB3L2, CREB5, CRIM1, CRPPA, CSE1L, CSRP1, CTNNBIP1, CUL4A, DCLK2, DCUN1D4, DENND1B, DENND5B, DEPDC1B, DGCR8, DHDDS, DLG1, DLGAP1, DNA2, DNAAF5, DRC4, DUSP22, ECE1, EIF2B3, EIF3H, EIF4A2, EIF4G3, ELP2, EMC1, EPS15, ETFRF1, EXOC6, EXT2, EYA3, FAM107B, FAM169A, FANCA, FCHSD2, FHIP2A, FIP1L1, FNBP4, FOXK2, FRAS1, FUT8, G3BP1, GAPDH, GMDS, GNB1, GPATCH2L, GPBP1L1, GPI, GSK3B, GTF2I, HAPSTR1, HAUS4, HEATR5A, HERC4, IFNGR2, INSR, IPCEF1, IPO7, ITGB6, KANSL1, KAT6A, KCNQ5, KIF18B, KIF26B, KLF13, LDAH, LDLR, LHFPL2, LITAF, LMF2, LRCH3, LRIG1, LRP5, LRRK2, LSM14A, MAML3, MAP4K1, MAPKBP1, MARCHF1, MARCHF6, MARK2, MAST1, MCUB, METTL15, METTL9, MINK1, MPHOSPH8, MSI2, MTO1, MYBL2, MYCBP2, MYO10, MYO9B, NAGPA, NARF, NASP, NBAS, NBEA, NDRG3, NECTIN3, NFATC2IP, NFX1, NISCH, NPLOC4, NRDC, NRG1, NSD2, NUP43, NVL, OGA, OSBPL1A, OSBPL5, OSBPL9, PARN, PCNX1, PDS5B, PDSS1, PHF14, PIGB, PIGN, PITPNA, PLCB1, PLCG2, POPDC1, PPP1R12C, PREX1, PRKG1, PSEN2, PTBP3, PTDSS1, PTK2, PTPN13, PTPN14, PTPRA, PUS7, QRICH1, RAB5IF, RABGGTA, RALB, RAN, RAPGEF1, RB1CC1, RBCK1, RDH11, REPS1, RERE, RHBDD1, RNF10, RNF121, RNF138, RNF217, RNFT2, RPL13, RPL23A, RPL27A, RPL7A, RPS4X, SANBR, SCUBE3, SEC14L6, SEC24A, SENP5, SETD2, SETDB1, SFMBT1, SFXN5, SIRT7, SKI, SLC1A4, SLC1A5, SLC22A23, SLC22A3, SLC25A15, SLC25A16, SLC33A1, SLC35D4, SLC35F2, SLC37A3, SLC38A1, SLC38A10, SLC39A10, SLC7A6, SLC9D1, SMARCC1, SMG6, SNAPC4, SND1, SNRPN, SNTB2, SNX11, SNX14, SNX5, SOAT1, SPI1, SPIDR, SRGAP1, SRSF5, ST6GALNAC3, STARD10, STIM1, STK40, STRBP, STRN, SUGP1, SYPL1, TBC1D4, TBCD, TBCK, TFRC, TJAP1, TM4SF19, TMEM106B, TMEM245, TMEM259, TMEM59, TMX1, TNKS, TNPO1, TNRC6C, TPRA1, TRIM24, TRIM35, TSC2, TSEN2, UBA2, UBAC2, UBAP2, UBE2F, UBE2G1, VDAC3, VWCE, WDPCP, WDR37, WDR59, WDR7, YEATS2, YPEL1, ZC3H7A, ZDHHC4, ZFAND6, ZFAT, ZMIZ1, ZNF407, ZNF418, ZNF512, ZNF559, ZRANB1, ZZEF1
Column: peerj-08-10120-s003.xls-up_degeneration_vs_normal-Unnamed_13
Caption: tissue samples, and provided the differential expression analysis results and thresholds as Supplemental Materials (**Tables S1**)  All differentially expressed circRNAs in the GSE67566 dataset  Click here for additional data file

Genes (252): A2ML1, ABL2, ACSL3, ADAMTS14, ADGRA3, AFF3, AFG3L2, AGAP1, AKAP10, ALDH1A2, ANKHD1, ANO5, ANXA7, AOPEP, AP4M1, ARHGEF12, ARL15, ARPC1B, ASAP1, ASXL2, ATE1, ATG7, BACH2, BANP, BMPR2, BORCS8-MEF2B, BSCL2, BTBD9, BUB1B, C19orf18, CANX, CAP1, CAPRIN1, CCSER2, CD99L2, CDIN1, CELSR1, CERS5, CHFR, CLIP1, CLNS1A, COG2, COQ2, CRIM1, CRISPLD2, CSNK1E, CSNK1G1, CSRNP2, CTNNA2, DCAF1, DCLK2, DDX17, DDX31, DDX6, DENND1B, DNAAF9, DNAH14, DNAJB6, DNAJC6, DOCK1, DOCK11, DOCK5, DPH7, DPP8, DYM, EBF1, EIF2S2, ERCC2, EXOC4, FAF1, FAM120A, FAM120B, FANCA, FBF1, FCHO1, FIP1L1, FLNB, FOXN3, FOXP1, FRAS1, FRYL, GABPB1, GABRE, GARIN1A, GCLM, GFPT1, GINS1, GLE1, GLG1, GLIS3, GOLGA4, GPHN, GRB10, GSPT1, HERC6, HINFP, HIVEP3, HM13, HOOK3, HP1BP3, IFFO1, IFNGR2, ITCH, ITGB8, KAT7, KDM4B, KIF18A, L3MBTL2, LAPTM4B, LDLR, LGMN, LIN52, LMO1, LPP, LPXN, LRCH3, LRRC61, MBNL3, MCOLN2, MCU, MED1, MOCOS, MRRF, MTHFD1L, MTHFD2L, MTMR3, MTOR, NASP, NCEH1, NECTIN3, NEK9, NEURL4, NLK, NOL10, NPLOC4, NRF1, NT5C3B, NUP107, NUP155, NUP160, NUP98, OCRL, OGFOD3, OTUD7A, PARD3B, PARN, PARP12, PDLIM5, PEX6, PFKP, PGLS, PICALM, PIP5K1A, PKNOX1, PLCG2, PLEKHM1, PLEKHM3, POC5, POLR3C, POM121C, PPIL2, PPM1D, PRDM5, PRKAR1B, PSAT1, PTPN4, QTGAL, RAB2A, RAB3GAP1, RACK1, RAD23B, RAD54L2, RAF1, RANBP1, RARB, RBMS3, RBPMS, RELB, RERE, RHOT1, RNF10, RNF13, RNPEP, RPAP2, RSF1, RTN3, RUSC2, SAP130, SCAF8, SCARB1, SDF4, SEC24A, SEMA4B, SENP6, SEPSECS, SFXN1, SFXN5, SIK3, SLBP, SLC23A2, SLC30A6, SLC30A7, SMARCC1, SMURF2, SOX13, SPAG9, SPG11, SPG21, SPPL3, SSH2, ST3GAL3, STIL, STK40, STXBP5, SUSD1, SYTL3, TAF15, TBX18, TCF7L2, THOC2, TMEM209, TNFRSF19, TNPO1, TNPO2, TPST2, TRMT2B, TRPC1, TSC2, TTC7B, TTLL5, TUBGCP5, UBE2D2, UBE3D, UBL5, UGGT2, UNK, UPF2, UQCC1, USP10, USP33, USP45, UTP4, VDAC2, VIRMA, VPS35L, VWA8, WAC, WAPL, WDFY3, ZNF646, ZNF652, ZP3
Column: peerj-08-10120-s003.xls-down_degeneration_vs_normal-Unnamed_13

Genes (419): ABCB11, ABCB6, ACAN, ACE, ACRV1, ACTG2, ACTL6A, ADAM12, ADAM28, ADAMTS2, ADCY7, AEBP1, AGRN, AHNAK2, ALLC, AMPH, ANGPTL4, ANKH, AP3M2, APOD, ARHGEF9, ARMCX1, ATF2, ATF4, ATF5, ATG9A, ATP8B3, B3GALT4, BAG1, BAMBI, BARX1, BCAP29, BCAS2, BCL2L10, BCL2L2, BMS1, BNIP3L, BRD9, BSDC1, BTBD3, BTG2, BTNL3, BTRC, C1RL, C1orf21, CAMP, CAMTA1, CARD14, CCDC9, CCDC91, CCL5, CCND2, CCNO, CCR7, CD1B, CD99, CDC23, CEBPB, CEBPG, CENPT, CETN2, CHD5, CHI3L1, CHPT1, CHSY1, CKM, CLN5, CLNS1A, CLU, COL1A2, COL2A1, COL4A1, COL5A3, COL8A2, COL9A3, COMP, COPZ2, COXFA4, COXFA4L2, CP, CRIP2, CRLF1, CRTAP, CST3, CTSD, CTSF, CXCL1, CYP1B1, CYP26B1, CYTH3, CYTH4, CYTL1, DARS1, DCN, DDX17, DEDD, DEXI, DGKZ, DICER1, DLX4, DNAI4, DNAJB14, DNAJC9, DOK2, DTL, E2F1, ECM1, EDAR, EGFL7, EIF1, EIF1B, ENO1, ENO2, EPB41L5, ERI3, ERLIN1, ETFA, EXOG, FADS2, FAM117A, FAM162A, FAM50B, FBXL7, FBXO2, FKBP10, FLRT3, FMOD, FN1, FOS, FOXC1, FOXF1, FOXO1, FPGS, FPR1, FRMD8, FTL, FUT3, FUT4, GABARAP, GAS1, GFI1, GIT1, GLT8D2, GLTP, GNE, GNG4, GPM6A, GPR25, GREB1, GREM1, GRK1, GRN, GUSB, GYPC, GZMB, H1-1, H1-10, H2AC15, H2BC11, H2BC3, H3C6, H4C13, HADH, HAVCR1, HAX1, HBB, HBD, HFE, HLA-DRA, HMBOX1, HMGCR, HNRNPA0, HTRA1, ICAM3, ID2, IER2, IFI16, IGFBP4, IL16, ING2, INTS3, IRF6, ITFG2, ITGAM, ITGB1BP1, ITGBL1, ITPKA, IVNS1ABP, JUN, JUNB, KCNG1, KCNJ2, KCNK5, KCNMB4, KCNN4, KCTD12, KIAA0319, KLF10, KLF2, KLF4, KLF8, KLF9, KLHDC10, KLHL21, KLK3, KRT16, KRT19, KRT75, LANCL1, LFNG, LGALS3, LGMN, LPAR4, LRP12, LRRC15, LSM14A, LTBP2, LUM, MAD1L1, MAFB, MAGIX, MAPK1, MBD4, MBNL3, MEF2D, MEN1, MEPCE, MEST, MFAP2, MFAP4, MFGE8, MGP, MKKS, MLEC, MLNR, MLPH, MMP2, MRPS14, MSRB2, MT1G, MTSS2, MXRA8, MYO1C, MYO5C, MYOD1, NCAN, NDRG4, NDUFAB1, NDUFS6, NEK7, NFIL3, NFKBIB, NGDN, NKG7, NLE1, NOC3L, NOL3, NQO2, NR1H3, NRN1, NUPR1, NXF3, NXPH4, NXT1, OCEL1, OTUD4, OTUD7B, PARP16, PCOLCE2, PDE4DIP, PDPN, PEMT, PER3, PEX5, PF4, PFKFB2, PGAM2, PGF, PGM3, PIGL, PIGT, PITPNM3, PLAGL1, PLOD1, PMM1, PMVK, POLR2C, POSTN, PPBP, PPFIBP1, PPP2CB, PPP2R1A, PRDX6, PRELP, PRKCI, PRM2, PRRX2, PTCH2, PTGER2, PTGES, PTPRB, PVALB, QRICH1, RABAC1, RAMP3, RASL10A, RBM38, RBP4, RGS11, RGS2, RHOB, RMND5B, RNF126, RNF138, RNF14, RNF19B, RPL31, RPL41, RUSF1, S100A1, S100A4, S100A8, S100A9, SAE1, SAMD4B, SBNO1, SCARA3, SCARB2, SCG5, SCRG1, SELPLG, SERPINA3, SERPINA5, SFRP5, SHC1, SIAH1, SIVA1, SKP2, SLC25A37, SLC26A1, SLC43A3, SLC44A1, SLC5A1, SLC5A3, SLC7A6, SLN, SMARCA4, SNAI1, SNUPN, SOCS3, SOCS6, SOD3, SOX11, SPAG4, SPARC, SPG21, ST6GALNAC2, STARD8, STC2, STX8, SYNJ1, TACC1, TBCCD1, TFR2, TGFB1, TGFBR2, THADA, TIMP1, TIPARP, TMBIM4, TMEM177, TMEM45A, TNF, TNFAIP6, TNFSF11, TNNC2, TNNT3, TOB1, TOLLIP, TOP2B, TRAPPC10, TREM1, TRIB3, TRIP4, TRPV5, TSPAN2, TSPAN31, TSPAN32, TSPAN4, TSPYL5, TUBB2B, TUBB3, TUFT1, TWIST1, TXNRD1, UBA1, UBE2G1, UBE2G2, UBL4A, UNC50, UNC5C, USP20, USP27X, VAX2, VEGFC, VILL, WNT2B, WWP2, XCR1, YTHDF2, ZFP36, ZFX, ZNF14, ZNF22, ZNF324B, ZNF337, ZNF394, ZNF646, ZNF721
Column: peerj-08-10120-s006.txt--Unnamed_0
Caption: Differentially expressed mRNAs in the GSE56081 dataset  Click here for additional data file

Paper: PMC7566771
